Paper: PMC6153316
Source: Rummagene, which extracts columns of genes from supplementary tables. Genes are given as human symbols even where the study used another organism, and not in the table's order.

Column: fgene-09-00396.nxml--Gene_symbol
Caption: Table **2**  Deregulated genes over time and doseMYADMSRPX2CRTAPGPAT3DLGAP5BCO2HMMRIDH3GAURKAMRPL13NEURL1BGBP1KIF20ABICC1TMEM135TSPAN6GDAPIGBPRR11FSTL1FUCA2PRDX6MUL1GMPR2FAM83DPBKACTA2DNALI1PON2HPDKIF2CDGKAPDZK1IP1SLC16A4PPRC1SLC51BCXCL6ALG8KIF14SLC25A20OSBPL9DHTKD1MCCC1ABCA8ALDH7A1ATP5G
Genes (46): ABCA8, ACTA2, ALDH7A1, ALG8, ATP5MC1, AURKA, BCO2, BICC1, CRTAP, CXCL6, DGKA, DHTKD1, DLGAP5, DNALI1, FSTL1, FUCA2, GBP1, GDA, GMPR2, GPAT3, HMMR, HPD, IDH3G, KIF14, KIF20A, KIF2C, MCCC1, MRPL13, MUL1, MYADM, NEURL1B, OSBPL9, PBK, PDZK1IP1, PIGB, PON2, PPRC1, PRDX6, PRR11, SACK1D, SLC16A4, SLC25A20, SLC51B, SRPX2, TMEM135, TSPAN6
